Paper: PMC8577606
Gene lists read by software from the paper's tables and supplementary files (Rummagene). Names were converted to human gene symbols, whatever the organism studied; row order is not kept.

Column: bvab156.nxml--Entrez_gene
Caption: proteins that we further validated by visual inspection of the respective box plots (see **Table 2**)  The 66 proteins that are most strongly associated with the treatment-to-dose interaction, using an ad hoc significance level of t greater than 3; t values for the interactions treatment-to-dose and follow-up-to-dose, ordered by t for treatment-to-dose interactionIGF1IGFBP5IGFBP3INHBAGHRFTH1HAMPCCL2PTNMAP2K4ADAM12CDONTNFRSF4MMP3AFMMBL2IGHMRETHPXPOMCTIMP2TNCGPC3CCDC80MRC2SELLIGFBP2ETHE1THBS4ACY1CCL15IL10RBLUMITGA1 ITGB1CD93TNFRSF17WFIKKN1CX3CL1EPHB2TNFRSF1AIL36AMETAP2DCTPP1STC1PORROR1CST3SPP1ADCYAP1IGFBP4CXCL10GDF11 MSTNUNC5CIL5RAKYNUNRXN1FGFR1CD177IL7RCTSZGHRLKIRREL3IL17RDCGA LHBFSTL1IBSP
Genes (62): UNC5C CCDC80 WFIKKN1 HPX LUM ETHE1 CCL2 GHR FSTL1 ACY1 CCL15 IL5RA TNFRSF17 IL36A AFM EPHB2 CX3CL1 MBL2 KYNU CST3 TNFRSF4 CTSZ HAMP KIRREL3 GHRL FTH1 MRC2 INHBA ROR1 ADAM12 DCTPP1 IL7R STC1 CD93 THBS4 TNC IBSP RET CD177 SPP1 IL10RB MAP2K4 ADCYAP1 TIMP2 POR CXCL10 MMP3 GPC3 IGF1 IGFBP4 POMC NRXN1 TNFRSF1A IL17RD IGFBP2 METAP2 IGFBP3 FGFR1 CDON SELL IGFBP5 PTN
